Paper: PMC8578279
Gene lists read by software from the paper's tables and supplementary files (Rummagene). Names were converted to human gene symbols, whatever the organism studied; row order is not kept.

Column: Table1.XLSX-Sheet1-Unnamed_2
Caption: Click here for additional data file
Genes (45): ABCB4 ABCC8 ABCC9 AHR AHSG ALB ALOX5 ANXA2 APCS AR BCL2 BCL2L1 BDNF CASR CD14 CD2 CD36 CXCL8 CYP2C19 DAPK1 EPOR ESR1 ESR2 FABP4 FABP7 FBXO15 HNRNPA1 ICAM1 IL6 IL6ST ITLN1 MAPK8 MMP9 NCF1 NOS2 PARP1 PGR PTGS2 SLC2A1 SLC2A4 TNF TP53 TP73 VCAM1 VDR
